Paper: PMC8501228
Gene lists read by software from the paper's tables and supplementary files (Rummagene). Names were converted to human gene symbols, whatever the organism studied; row order is not kept.

Column: mmc2.xlsx-Table_S2_neo-N-termini_HEK-293-Unnamed_2
Caption: extracts from human embryonic kidney (HEK293) cells (N = 3) (Figures 1A and S1A–S1D; **Tables S2**)  Table S2. 3CLpro cleavage sites and substrate proteins identified in human embryonic kidney (HEK293) cells, related to Figures 1B–1D
Genes (183): EEF1D, LARP1, TRIM28, SEPTIN6, CLN6, ACTB, ACOX1, FAF1, SFPQ, GCDH, CCT6A, PRDX4, NLRX1, ZYX, HNRNPU, PTCD1, GNAI2, ERAP2, ROCK2, ATF1, HNRNPR, TWF1, KDM5B, CPT2, ILF3, HDDC3, SEPTIN9, SAMM50, ERO1A, SYF2, GFM1, ARPIN, SF3B3, ITPR3, ZIC5, FUBP1, ATXN2, HCFC1, NUBPL, PTBP1, SF3B2, NME1, PTMA, LMNA, MCM7, CALD1, VAPA, MDC1, HMGCL, HMGN3, STMN1, RPP40, MCEE, PAWR, MYH9, PRRC1, NPM1, IDH3G, ATAD2, CREB1, KDM2A, RBM25, BUB1B, NIPA1, POLR1G, UBA1, EPPK1, ARPC4, CDV3, CSTF2, HNRNPD, XRCC5, PDCD5, APEH, RBM3, OAT, ZC3H4, DDX31, COX5B, VDAC1, NOP56, WDR33, RALY, NIPBL, SART3, PMPCB, MLXIP, SNRPD2, KMT2A, HNRNPL, PEG10, CLSPN, CNN3, PGAM5, SLC30A9, APBB1, MATR3, EWSR1, NUCKS1, FUS, RABL6, RBBP7, XRCC1, MIF, RPN1, COX15, COX5A, FLNA, KRT8, NT5M, HMGN4, SETD2, SP3, FAS, MAZ, ZFR, BTAF1, DAXX, DDX5, EEF1B2, DIP2B, RBBP6, PTBP2, TAF15, SCO2, PPM1F, MCM4, RBMX, TPR, HOOK2, SUPT6H, SLC66A1, SRSF5, SRRM2, COPRS, USP9X, RAN, DDX18, RPAP1, TRMT5, NHP2, POMT2, SRSF3, MESD, RRP1B, DDX17, KHSRP, PUF60, PNKD, PCM1, TMED8, SPAG1, ALDH18A1, EIF3B, PTGES2, EEF2, CZIB, KMT2B, PSMD8, PTBP3, TRA2B, MECR, PSMD4, TAB1, SNX6, RBX1, SPTBN1, XPO1, SENP3, RCOR1, HNRNPK, PQBP1, DMAC1, TTC4, MTPAP, HNRNPC, SRSF9, RCN2, TOX4, ALDOA, SIN3A, BOLA3, TXLNG

Column: mmc2.xlsx-Table_S2_neo-N-termini_HEK-293-Unnamed_3
Genes (334): NUBPL, SENP3, AKAP8L, PAICS, RCOR1, MIF, ATL2, NDUFS7, ATAD2, SP3, GOLGA3, PRRC1, VARS2, FLNA, NPM1, TPR, PSMB6, MACROH2A1, NACA, ZNF326, PGRMC2, PDCD5, RBM25, FASTKD4, CKB, HDLBP, MECR, TRIM28, ZYX, ZFR, KDM2A, CARHSP1, ATP5IF1, ZIC5, PDHA1, ARHGDIA, USP19, TNFRSF10B, MTPAP, RAN, ACOX1, YTHDF2, RABL6, KRT8, IDH3G, ZKSCAN8, H1-4, PKM, MAZ, EIF4A3, CS, ZBTB8A, SNRNP200, SLC9A7, PUF60, PRP4K, DIP2B, KPNA3, MLXIP, ERO1A, COX6A1, ENO1, OAT, DDX31, PAWR, TMED8, RPP40, VANGL2, HNRNPA3, GFM1, CLSPN, FIP1L1, HNRNPL, PTCD1, ATP5F1B, NDUFV2, PTGES2, SAMM50, RRP1B, EIF4A1, MCM7, GDI2, RALY, PQBP1, ACIN1, TUBB4B, GOLGA2, PTBP2, TUBB, STMN1, EIF4G1, MCEE, EIF4G2, ZC3H4, SCAF11, COX5A, MSN, CPT2, SNRPD2, ACAD10, RBFOX2, HNRNPA2B1, PTBP1, KHSRP, DAXX, PMPCB, ESD, KDM5B, POMT2, MRPS30, MATR3, ATF1, NIPA1, TXLNG, SLC39A7, USP9X, ANKFY1, CSTF2, ATIC, RPL27A, ATP5F1C, SART1, CST3, SLC66A1, SNRPB, SIN3A, HNRNPC, DDX18, PFN1, HSPA8, PTMA, PSMD4, RSL1D1, CTTN, XRCC5, SRSF9, PSMD8, CCT6A, SETD2, ATXN2, PGRMC1, CLTB, MRPS27, JPT2, ROCK2, MRPL4, LARP1, HNRNPD, HNRNPU, FAF1, NUP107, DYNC1H1, HMGCL, DDX17, POLG, PCM1, STRIP1, PPP1R9B, SF3B2, TWF1, SRSF5, MESD, RPS20, ITPR3, MYH9, VIM, FUBP1, APBB1, HNRNPH1, NDUFAF7, DDX5, SCO2, VDAC1, RBBP6, GRIPAP1, PGAM5, HNRNPK, TRA2B, SRSF3, HSPA1L, BTAF1, FASN, PSMB7, AK2, SLC2A13, CCDC167, WDR33, KRT18, SUPT6H, SLC30A9, ILF3, RPS21, PRRC2A, HNRNPH3, FAM162B, COX5B, HNRNPAB, R3HDM1, PTBP3, PNN, UBA1, HSPD1, EEF2, RCN2, SEPTIN6, RABEP1, GCDH, TOX4, NIPBL, PRDX4, PKD2L1, NLRX1, PEG10, HNRNPA1, PNKD, RPL19, SEPTIN9, HSP90AA1, EARS2, PPA2, RBX1, RPN1, CZIB, MALSU1, COX15, EPPK1, TYSND1, TSC22D2, SPTBN1, MIMS1, COPRS, HNRNPDL, LRRC47, TRMT5, ZC3H14, ATP1A3, NDUFAF3, KMT2B, MAGED2, VAPA, CNN3, CLN6, NT5M, TAB1, TPI1, SRRM2, RBM3, RANBP1, POU2F1, TMEM65, PPM1F, NOP56, CFAP36, RPAP1, MCM4, EWSR1, HOOK2, TAF15, HNRNPR, HCFC1, EIF5A, SHMT2, ZFYVE16, KMT2A, MRPS2, RBBP7, SFPQ, KRT9, GNAI2, NIPSNAP1, SRSF10, HMGN3, NME1, SEC16A, HNRNPA0, SNRPA1, NUCLEOLIN, BOLA3, ARPIN, PSMB5, IARS2, HDDC3, SNX6, RBMX, HSP90AB1, NUCKS1, USP39, EIF4H, ALDOA, TIMMDC1, THRAP3, HMG20A, TUBA1A, YBX1, CREB1, EPHX1, BUB1B, EIF3B, HMGN4, POLR1G, SYF2, XRCC1, LMNA, CALD1, FARSA, SHMT1, ACTBL2, EIF4B, GADD45GIP1, MDC1, SERBP1, MRPS28, NHP2, TTC4, GOLGB1, CDV3, SART3, CRYZ, ACTB, DMAC1, ERAP2, EEF1B2, CLTA, ALDH18A1, XPO1, FUS, APEH, TUBB4A, ARPC4, SF3B3, ARHGEF16, EEF1D, RPL28, MRPL49

Column: mmc6.xlsx-S6A_292_cut_sites_in_HEK_BEAS2B-Unnamed_5
Caption: HEK293 and BEAS-2B datasets, we quantified 1,649 labeled N-termini, including 955 neo-N-termini (Figure 1B; **Tables S6**)  Tables S6. Candidate cut sites and neo-N-termini identified in HEK293+BEAS-2B, related to Figure 1(A) Quantified neo-N-termini in human embryonic kidney (HEK293) cells and human lung epithelial (BEAS-2B) cells. (B) Quantified “other” neo-N-termini in human embryonic kidney (HEK293) cells and human lung epithelial (BEAS-2B) cells
Genes (142): TUBB2B, SUPT6H, SRRM2, TAF15, KDM2A, RRBP1, FAF1, CSTF2, ATXN2, ATF1, NIPA1, FAS, STMN1, RBM15, ANLN, OAT, ZC3H4, SRP14, ZC3H13, PTBP3, ACTG1, HMGCL, DDX31, PSMD4, CREB1, POLR1G, COPRS, PCM1, ATAD2, NUBPL, DDX18, ACTB, NCBP3, CLSPN, RABL6, SRSF9, EIF3A, SF3B2, SRSF3, HNRNPU, MYH9, PHF5A, ARPC4, HDDC3, KRT8, PTBP2, SRSF4, HM13, RBMX, SMC5, TPR, TTC4, BUB1B, NME2, SEPTIN9, LIMA1, ACSL4, MCEE, ACAP2, EWSR1, EEF2, ZYX, AHCTF1, PEG10, VAT1, USP9X, TPD52L2, ACTN4, MCM4, CNBP, SFPQ, BTAF1, PSMD8, HNRNPD, SPTBN1, PUF60, APBB1, RPAP1, TXLNG, YAP1, LASP1, FKBP4, CCNA2, ILF2, CDV3, CCT6A, CLN6, SNX6, TAB1, LMNA, SLC66A1, EPPK1, IRS2, FLNB, FKBP2, ZIC5, HERC4, FLNC, SIN3A, MCM7, DAXX, SF3B3, RPP40, NOP56, ZFR, MYH10, SF3B1, NIPBL, PTBP1, HSPA1A, TRAM1, TRIR, MDC1, LARP1, TWF1, FYCO1, PRRC1, APC, TOX4, CALD1, ARPIN, RBBP7, LMNB2, FUS, SRSF2, APEH, WDR33, RBBP6, ACTA1, CNN3, TMED8, SMC4, ROCK2, SEPTIN6, SETD2, COX5B, ALDOA, MAP4, ITPR3, PLEC, FLNA, NONO

Column: mmc6.xlsx-S6A_292_cut_sites_in_HEK_BEAS2B-Unnamed_6
Genes (231): ENO1, PNN, SF3B1, WDR33, COPRS, GOLGB1, PSMD4, CCDC167, EPM2AIP1, ATL2, NIPBL, FUS, CARHSP1, ACTB, FYCO1, KRT18, TMED8, SF3B3, SRSF2, CC2D1A, KRT8, VIM, FKBP4, LMNB2, DDX18, NOP56, TAF15, APC, RBBP6, ZC3H14, TRAM1, SLC9A7, SMC4, YAP1, DLGAP4, CLSPN, ZKSCAN8, NUP107, DAXX, SPTBN1, RPS21, RPP40, PARP10, H1-4, COX5B, DENND5B, PTBP1, APEH, EIF4H, SRSF3, MDC1, EPPK1, VAT1, HERC4, HSPA1A, PRRC2A, HNRNPAB, SLC2A13, BTAF1, CCT6A, LRRC47, HNRNPA0, PHF5A, QARS1, RBMX, LARP1, RABL6, ARPC4, SERBP1, AKAP8L, ATXN2, SRP14, CNBP, DYNC1H1, TMEM65, AHNAK, TSLIG3A, PTBP2, STRIP1, ATP6V1H, ATAD2, FLNB, SEPTIN6, HDLBP, FASN, HNRNPU, SIN3A, GNB1, APBB1, ACTA1, CLTB, PRRC2C, RPS6, TUBB4A, ZC3H4, MCM7, GOLGA2, SART1, LRRFIP1, AHCTF1, HNRNPD, PSMD8, NUBPL, PEG10, PRP4K, RBM15, PTBP3, CFAP36, EIF3A, CSTF2, DDX31, FKBP2, PLEC, ARPIN, SUPT6H, PRRC1, LGALS8, TXLNG, LRRC59, RABEP1, CDV3, SETD2, DMRTA2, TOX4, MCM4, LIMA1, ACTN4, TCOF1, FLNA, CNN3, ALDOA, ACSL4, POLR1G, ATF1, MAP4K5, ZFR, JPT2, FAF1, TNFRSF10B, PRUNE2, EIF4G1, CALD1, HDDC3, HSP90AA1, NCBP3, NME2, EIF5A, STMN1, ROCK2, SRSF4, EEF2, EZR, NIPA1, CREB1, EIF4G2, BUB1B, YBX3, SFPQ, SRRM2, ZFYVE16, ACTG1, RRBP1, GADD45GIP1, LMNA, RPAP1, TPD52L2, ZIC5, HMG20A, RPS3, ACAP2, ILF2, SNX6, EWSR1, EIF4B, CAPRIN1, KDM2A, TUBB2B, ITPR3, TAB1, HNRNPA2B1, CLN6, USP39, USP19, NONO, TRIR, KPNA3, TWF1, GOLGA3, ATIC, POU2F1, PUF60, SF3B2, OAT, THRAP3, MCEE, SRSF9, MACROH2A1, LSM14A, NACA, FAM162B, CCDC86, R3HDM1, SLC25A5, PPP1R9B, GRIPAP1, RPS20, MRPS2, SLC66A1, LASP1, MTHFD1, USP9X, RBBP7, TTC4, CCNA2, FLNC, HNRNPA1, TPR, DBN1, MYH9, MAGED2, MYH10, TSC22D2, ARHGEF16, SMC5, ANLN, ZYX, PCM1, HMGCL, IRS2, SEPTIN9, MAP4

Column: mmc6.xlsx-S6B_663_other_neo-N-termini-Unnamed_5
Genes (186): VAMP3, NUCKS1, SFPQ, DDX17, HMGN4, SEPTIN9, HMGA1, RSL24D1, HNRNPC, VAPA, MTCH2, HMGN3, BDP1, DMAC1, EEF2, TRMT5, KMT2A, CAV1, HMGB1, ANXA2, SRSF9, PPP1R12A, NLRX1, MTPAP, NT5M, NONO, IDH3G, HOOK2, CLIC4, PCLAF, XPO1, NUP98, RRP1B, COX15, CCDC9, GFM1, MYL6, SAFB, KHSRP, CIRBP, PTGES2, EIF3B, PPM1F, KMT2B, UBA1, SUPT5H, BOLA3, EMD, MYH9, FLNB, RTN4, PTBP1, VAT1, RBM3, RPN1, ERO1A, RBX1, THOC2, KDM5B, ACOX1, RBM10, NUBPL, XRCC1, NME1, POTEF, GNAI1, PSMD3, RBMX, HNRNPR, SRSF1, TAF15, SP100, SLC30A9, PMPCB, FUBP1, SEPTIN7, MAZ, SP3, HNRNPU, MLXIP, TPR, RAN, C6orf58, ZYX, KRT8, MESD, CPT2, HCFC1, VDAC1, MTCL2, EEF1D, SHC1, DDX31, TP53, DDX5, ACTN4, SNRPD2, COX5A, FAS, NHP2, EWSR1, GSTP1, NUMA1, LMNB1, HNRNPL, PTMA, NPM1, CREB1, PQBP1, PRDX4, RFX5, HNRNPF, SURF4, HNRNPK, TRIM28, SRRM2, LIMA1, PLEC, PHB2, CYB5B, SMNDC1, KMT2D, SRSF2, FUS, PTCD1, PRPF19, ILF3, PNKD, MCM5, EPPK1, EEF1B2, POLR1G, PDCD5, HNRNPD, SAMM50, PGAM5, CARF, GCDH, SART3, TRA2B, PAF1, ACTN1, UBR5, RCOR1, MAVS, MAP4, PRRC1, SF3B3, TPM3, RBM25, WDR1, YAP1, CZIB, FLNA, PRDX6, EIF3L, ASPH, MECR, FLNC, TPM2, SH2B2, SCO2, ALYREF, ERAP2, MIF, XRCC5, LASP1, PAWR, DEK, PPIA, PSMD4, POMT2, RCN2, TACO1, ACTB, PLRG1, SENP3, SRSF5, STMN1, PUF60, SPAG1, LUZP1, LMNA, CPSF6, RBBP7, ALDOA

Column: mmc6.xlsx-S6B_663_other_neo-N-termini-Unnamed_6
Genes (345): BDP1, MAZ, CREB1, RAN, ANXA2, PPIA, ACTN4, LIMA1, MTPAP, RPL27A, RBFOX2, SART3, GAPDH, RPL4, EIF4H, HMGN3, MRPS2, KMT2D, PSMB6, MAPRE1, TUBA1A, EIF3L, SHC1, VARS2, RPL26, NUCKS1, PDHA1, ACTBL2, TUBB4B, CAPRIN1, PSMB7, MAP4, PAWR, SAMM50, HNRNPAB, HNRNPH1, RPS27, DDX31, SCO2, SNRPA1, HNRNPC, ESD, RBBP7, NUP98, BOLA3, EIF3B, ZNF326, KMT2A, PQBP1, ARHGEF2, EIF5A, MRPS28, VAMP3, HSPA6, CZIB, YTHDF2, TP53, KRT1, BCLAF1, NUBPL, DMAC1, LMNB1, PDAP1, MECR, EPPK1, PHB2, SRSF5, UBR5, RRP1B, MRPS30, YAP1, RFX5, HNRNPU, GCDH, KHSRP, SURF4, SEC61B, FUBP1, PMPCB, NDUFAF7, RSL24D1, CDKN2AIP, NDUFAF3, ANKFY1, SEPTIN9, VDAC1, MIF, EPHX1, HNRNPD, FUS, MYH9, MCM5, RCN2, ARK2N, PSMA4, PSMA3, ACAD10, HNRNPA0, YBX3, SP3, PRPF19, SFPQ, FASN, THRAP3, DBN1, SLC12A4, GNB1, XPO1, HNRNPF, PTMA, PLRG1, EWSR1, HSP90AB1, PTBP1, SNRPB, POLR1G, COX15, HSPA8, ERAP2, EIF4G1, SHMT1, KDM5B, MAVS, EMD, HMGA1, SENP3, LGALS1, KRT17, JPT2, VIM, WDR1, EEF1B2, NME1, ASPH, SLC39A7, NT5M, AHNAK, TCP1, ZBTB8A, ARHGDIA, SHMT2, RPS21, ACTB, SLC29A1, HNRNPA2B1, FARSA, CS, LASP1, HSPA1L, EPB41L2, ALDOA, EEF2, SLC1A5, KMT2B, PPM1F, EIF4B, ENO1, PUF60, SF3B3, SP100, FLNC, NIPSNAP1, ILF3, GTPBP8, PRRC1, HMGN4, NUCLEOLIN, EIF4A1, ACIN1, PRDX6, ACAT2, AMOTL1, IK, NPM1, KRT18, GSTP1, NUMA1, SRSF9, TPR, CIRBP, GNAI1, ATP1A3, NLRX1, FIP1L1, SMNDC1, GOLGB1, TPM3, TRIM28, VANGL2, PDLIM1, ACTN1, POMT2, RBM25, IARS2, HOOK2, TYSND1, XRCC1, PSMD3, ACOX1, COX6A1, SEC16A, H1-5, RBX1, YWHAE, XRCC5, PFKL, RCOR1, NDUFS7, AK2, LAPTM4A, MSN, CTTN, TRMT5, NHP2, NDUFV2, TUBB, MLXIP, CEP170, UBA1, TUBB2B, CKB, SUPT5H, VCP, RTN4, HNRNPA3, ALYREF, MRPL49, MRPL4, RBM3, HCFC1, MYL6, SRRM2, EARS2, TIMMDC1, DEK, KRT9, ACO1, CST3, CYB5B, HNRNPA1, RPN1, KRT8, TCOF1, YWHAZ, SRSF11, NCAPH, PDCD5, NONO, STMN1, POTEF, HDGFL2, PSMB5, TMPO, CRYZ, PAF1, PGRMC1, TPM2, LMNA, SEPTIN7, RPS28, SRSF10, ATP5IF1, HDLBP, PCLAF, FLNB, PGAM5, SLC30A9, RANBP1, YBX1, DDX5, ATP5F1B, PSMD4, EIF6, PPP1R12A, CPSF6, HNRNPR, TAF15, MIMS1, MKI67, RPS6, PSMB1, MTCH2, VAT1, RBM10, MESD, SAFB, TACO1, MTCL2, PGRMC2, PKD2L1, TRA2B, CPT2, SCAF11, HMGB1, ATP5F1C, SRSF2, RBMX, SNRPC, TPI1, CCDC124, HNRNPH3, HNRNPL, SNRPD2, TOMM70, LUZP1, PNN, PAICS, PKM, EML3, PNKD, ERO1A, CCDC9, SCD, PRDX4, FLNA, CAV1, VAPA, EEF1D, PCDHGC3, HNRNPK, RSL1D1, SRSF1, SERBP1, DDX17, CLIC4, PPA2, POLG, PTCD1, KPNA2, THOC2, HSP90AA1, RPL9, MALSU1, GFM1, HNRNPDL, SNRNP200, SH2B2, SNRNP70, GDI2, UBAP2L, ZYX, PTGES2, COX5A, PLEC, IDH3G

Column: mmc4.xlsx-Table_S4_BEAS-2B_neo-N-termini-Unnamed_3
Caption: (N = 3), IFN-β (N = 3), or vehicle (N = 3) (Figures S1E–S1H; **Tables S4**)  Table S4. 3CLpro cleavage sites and substrate proteins identified in human bronchial epithelial (BEAS-2B) cells, related to Figures 1B–1D
Genes (199): PHB2, RBMX, LASP1, RFX5, FUS, GCDH, LMNB1, DDX31, POLR1G, SF3B2, FKBP4, MDC1, SPTBN1, PTGES2, SRSF9, ERO1A, SF3B1, PDCD5, DIP2B, TPR, ZYX, LUZP1, SUPT5H, WDR1, KRT8, MYH9, AHCTF1, CYB5B, MAP4, GFM1, TACO1, RRBP1, MTCL2, ACTN4, HNRNPL, SLC30A9, ZFR, STMN1, HNRNPK, SCO2, PRRC1, LARP1, LIMA1, XRCC5, SMC4, PPP1R12A, NUBPL, POTEF, SMC5, KMT2D, SAFB, FLNC, EIF3A, ANLN, CAV1, EMD, TPD52L2, FYCO1, ANXA2, SUPT6H, LMNA, WDR33, ILF2, SEPTIN6, CALD1, TP53, TRAM1, EEF1D, MECR, GSTP1, RPAP1, FLNB, TRA2B, RBBP7, PTCD1, FUBP1, RBM10, SENP3, CIRBP, GNAI2, CCT6A, EWSR1, ACSL4, SRSF3, ITPR3, RTN4, BOLA3, YAP1, RCOR1, ALYREF, HNRNPF, PUF60, SHC1, MESD, SEPTIN7, CCNA2, NPM1, ACTN1, SNRPD2, SRRM2, FLNA, FKBP2, ACAP2, TPM2, SF3B3, NONO, PAF1, COX15, FAS, SEPTIN9, NUMA1, VAMP3, SRSF2, PSMD4, SYF2, APC, SRSF5, BTAF1, SRP14, XRCC1, ZC3H4, RCN2, UBR5, TPM3, PRPF19, IRS2, SMNDC1, SPAG1, CPSF6, PCLAF, MTCH2, SP100, BDP1, NCBP3, HERC4, ALDOA, FAF1, THOC2, MYL6, RBM15, NME2, VAT1, MCM5, TRIR, SRSF1, VDAC1, RPN1, PSMD8, SH2B2, PLEC, XPO1, CCDC9, C6orf58, CNBP, CARF, TAF15, ATAD2, SURF4, ILF3, ASPH, RBX1, GNAI1, MATR3, RALY, TRIM28, HNRNPU, SFPQ, ALDH18A1, HNRNPR, CSTF2, RBM3, PPIA, DDX17, EIF3B, ARPC4, ACTB, MCM4, LMNB2, PHF5A, PSMD3, DEK, EEF2, HMGN3, HNRNPC, PRDX6, PTBP1, CLSPN, NUP98, MAVS, PRDX4, SRSF4, HCFC1, EIF3L, HMGA1, CLIC4, CREB1, HMGB1, PLRG1, RSL24D1

Column: mmc4.xlsx-Table_S4_BEAS-2B_neo-N-termini-Unnamed_4
Genes (366): TPR, PRRC2A, ARK2N, TSC22D2, LASP1, RPS27, TPD52L2, BOLA3, ACAD10, KPNA3, HNRNPAB, SRSF4, DBN1, SCD, HDGFL2, TPM3, SCAF11, CLIC4, CCNA2, GCDH, HDLBP, DYNC1H1, ATAD2, PDCD5, EIF4G1, PSMD4, HNRNPA3, PPP1R12A, RTN4, SRSF10, HMGN3, RPS3, HNRNPH3, ACO1, NUBPL, HSPA8, CEP170, RSL1D1, CNBP, PSMB1, HSP90AB1, MRPL49, HNRNPU, QARS1, TUBB4B, MTHFD1, LRRFIP1, AHCTF1, PKD2L1, TAF15, ILF2, SEPTIN9, TRA2B, YWHAE, ALDOA, MYL6, KRT17, EML3, RPL4, TSLIG3A, HNRNPDL, ZFR, FLNC, AHNAK, PRRC2C, CAPRIN1, ASPH, HSPD1, SNRNP70, SMNDC1, TRIR, SUPT5H, COX6A1, ALDH18A1, ZC3H4, SNRPA1, YAP1, GNB1, MATR3, SRSF11, ZC3H14, ATIC, SHC1, TCP1, BTAF1, COX15, ERO1A, SRSF5, SRSF2, FYCO1, NACA, EPM2AIP1, FASN, ACSL4, XRCC5, DEK, TOMM70, UBR5, LARP1, POTEF, SHMT2, FAF1, CAV1, ACTN4, CARHSP1, SLC29A1, SEC16A, NDUFAF3, DLGAP4, ANLN, KRT8, NUCLEOLIN, HNRNPK, SFPQ, GNAI1, YBX3, VDAC1, RALY, DDX31, SNRPC, LMNB2, PHB2, PSMB6, CDKN2AIP, MAVS, MAP4K5, KPNA2, LAPTM4A, GADD45GIP1, PSMD3, MDC1, WDR1, FKBP2, KRT9, VCP, ZFYVE16, GNAI2, XPO1, MCM4, PFN1, NCAPH, SEPTIN7, RABEP1, RPL28, VIM, SCO2, MCM5, GOLGA2, PLRG1, BDP1, NUP98, RPL19, IRS2, ILF3, PSMA3, TCOF1, SRSF1, PKM, LGALS8, NUP107, RPS28, SF3B1, RCN2, ATP6V1H, RPL26, CLTB, UBAP2L, RFX5, PHF5A, HERC4, PDAP1, PTCD1, RBM15, RBMX, SPTBN1, HNRNPF, AMOTL1, FIP1L1, NDUFAF7, HMGA1, PDHA1, TACO1, EEF1D, LIMA1, SP100, DIP2B, RBBP7, NCBP3, HNRNPA2B1, DMRTA2, ACAT2, NDUFS7, LRRC59, SLC1A5, RPL9, EWSR1, PSMA4, PRDX4, MKI67, XRCC1, SF3B3, ARPC4, KRT18, EMD, LMNA, GFM1, TPI1, PGRMC2, SRP14, LSM14A, POLR1G, RPAP1, EIF3B, NONO, SEC61B, THRAP3, TUBB, CCDC86, FLNB, SLC25A5, ALYREF, PCLAF, CREB1, FKBP4, MTCL2, NUMA1, PSMD8, RSL24D1, EIF3L, EIF4B, RANBP1, RPS21, CCDC124, SF3B2, GOLGB1, CYB5B, PPIA, APC, SNRPD2, CIRBP, PRDX6, PFKL, HNRNPH1, MAP4, MRPS28, SEPTIN6, WDR33, SENP3, SLC39A7, SMC4, VAT1, HNRNPA1, TP53, RPN1, TUBB2B, PRPF19, PRRC1, IARS2, KMT2D, EARS2, RPS6, RBM10, PTGES2, PSMB5, EIF3A, SUPT6H, MRPL4, SRSF9, CCDC9, CALD1, PUF60, RRBP1, JPT2, HMGB1, PDLIM1, RBM3, EIF6, HNRNPR, HSP90AA1, EIF4G2, CCT6A, HSPA6, ACIN1, MTCH2, HCFC1, LMNB1, MALSU1, NPM1, FUBP1, STMN1, HNRNPC, LUZP1, DENND5B, BCLAF1, ENO1, YBX1, NIPSNAP1, ATP5F1B, TRIM28, VAMP3, PRUNE2, FASTKD4, SLC12A4, YWHAZ, PCDHGC3, ITPR3, MESD, LGALS1, HNRNPL, SRRM2, PAF1, SLC30A9, SMC5, GTPBP8, CLSPN, ANXA2, EEF2, SH2B2, GAPDH, TMPO, PLEC, CC2D1A, ACTB, TPM2, CPSF6, ARHGDIA, FUS, MRPS27, ACAP2, EIF4H, MYH9, ATP5IF1, RBX1, ARHGEF2, HNRNPA0, SAFB, EPB41L2, EZR, SART1, EIF4A3, PAICS, MECR, GSTP1, PTBP1, TRAM1, SURF4, DDX17, NME2, FLNA, ATL2, SRSF3, CLTA, PSMB7, PARP10, ZYX, ACTN1, RCOR1, MAPRE1, CSTF2, IK, SYF2, THOC2, KRT1, SERBP1, H1-5, PNN
